Gene lists read by software from the paper's tables and supplementary files (Rummagene). Names were converted to human gene symbols, whatever the organism studied; row order is not kept.

Genes (1009): LRRFIP1, MECOM, FOXR2, FOXD4, MAZ, CLOCK, ZIC5, SALL2, NKX6-1, EGR4, TCF20, HLTF, TRPS1, ESRRG, PLSCR1, NR2F1, ZNF639, NPAS2, MEIS3, GATA2, MLXIP, HSF2, NANOG, HOXB9, HOXB1, HOXA5, PRDM15, PTH, DUX1, ZNF674, USF1, ZNF256, HEY2, HOXB3, ZSCAN31, CC2D1A, TBX4, NKX3-1, RFX3, FOXJ2, TGIF1, HES2, ZIC2, SP3, RFX6, FOXO6, OTP, NKX2-1, ZNF692, OLIG3, SOX5, MAFA, DBP, MSGN1, PITX2, DLX4, HES5, ETS1, HINFP, SOX13, JARID2, PARP1, ZKSCAN3, THRA, SCML4, ZSCAN21, SHOX2, PROX1, ZGPAT, FOXP1, ZNF429, E2F6, ZFP42, KLF1, POU4F1, NFE2L3, MAFB, TEAD1, RUNX3, HOXB5, NKX2-8, TP63, TULP1, TGIF2LX, TEAD4, ZNF174, CREBL2, SOX10, ZNF92, PDX1, STAT2, GATA6, IRF5, NEUROG1, USF2, E2F2, GMEB2, ZNF304, PAX7, ZNF281, HOXB4, ZNF140, RFX5, RBPJ, ZNF43, SALL4, ZNF536, RAX2, EGR2, TEAD2, SIX3, ZNF821, EWSR1, ATF6, SIX6, ZHX3, HNF4G, ATF6B, PRDM16, NFYC, CEBPZ, HOXA7, YBX3, GLIS2, ZNF69, ZNF175, JUND, MXD3, NR2F2, HMGA2, ZNF580, NKX2-6, CREB3, GFI1B, PBX4, IKZF3, ZNF155, MYPOP, SP8, DLX1, ZSCAN10, IRF2, ZSCAN12, ZNF750, ZNF205, FOXD1, ZNF133, MXD1, EMX1, YLPM1, ZNF202, RAD21, E2F7, ZFHX3, MEF2B, HMX1, MAX, BACH1, ZNF138, KLF13, RXRA, MESP1, TARDBP, BCLAF1, ZNF250, DMTF1, CREBRF, TOX3, FOXD4L1, ZNF467, MYB, SOX15, ZNF705D, AEBP1, DUX4, MYT1, TFEB, SMAD6, NR1H2, ALX4, SOX30, ZNF274, NFIL3, ZNF215, HOXC4, RELA, TFAM, MYF5, CIC, NRF1, KLF8, FOXK1, BHLHE40, HEYL, SALL1, FOXE1, CREB3L2, FOXB2, VSX2, RARA, NEUROD2, ZNF19, SUZ12, PHF10, GBX1, CDX1, ZEB2, ISL1, ERF, NEUROG3, KHSRP, ZNF80, HBP1, ZNF423, IRX2, TFEC, TFE3, IRF1, MXD4, ARX, ETV2, FOXA3, ETV6, PRRX2, NPAS4, CEBPA, JUNB, HIVEP1, CREB1, ENO1, ZNF8, GSX1, PITX1, HEY1, SPI1, DLX3, KCNH8, GMEB1, PAX5, ATF5, EGR3, ZNF219, CASZ1, SOX12, NACC2, MACC1, PCGF6, RFX4, PITX3, EN2, ZNF7, MEF2C, NKX3-2, RAX, MSX2, HOMEZ, GATA3, ZIC3, TFAP2D, CDX2, LMX1B, UBP1, ETV3, KLF6, VDR, GPER1, KLF12, GLI3, SOX18, MXI1, HOXD8, DENND4A, SP2, POU4F3, ETV4, ZNF652, HAND2, JUN, FOSL2, BTG2, REST, GABPA, FOXR1, NR1H3, ZNF117, TFAP4, ZNF154, YY1, EBF1, FOXD3, ZNF513, E2F5, POU4F2, TLX1, PGR, NFKB2, STAT6, ESX1, ZBTB4, PPARG, NR2C1, DPF3, FUBP3, KRABD5, ZNF85, NRG1, NEUROG2, RHOXF2, IER2, ZBTB17, EED, ARID5A, HIVEP2, RARG, FEZF1, ARID5B, NANOGP8, CDC5L, SP1, ZNF34, CSRNP2, NR1D1, GATA5, FOXN2, OTX2, NKX2-5, TCF12, AIRE, ZFP37, ZNF300, TWIST1, TOX2, MYRF, TCF21, ZBTB21, POU5F1, ZBED1, HOXA3, LHX3, ZEB1, BTBD3, PBX1, LEF1, ZMYND8, KMT2A, MEIS1, HES7, RFX7, ATF3, ESRRA, SIX2, GRHL3, PPARA, E2F8, KLF15, ZNF165, VAX1, FOXI2, SOX11, HIF1A, RFX2, ESR2, NR2E1, FIGLA, ZNF804A, HTATIP2, IRF7, PGS1, BHLHE22, PLAGL2, ONECUT2, HOXB2, SCX, FOXN1, YY2, MYC, ZNF592, ELK3, POU3F1, PHOX2B, SOX9, RUNX2, OSR1, NR1I3, ZNF23, MLX, ZNF10, IRX3, MED1, MLXIPL, PEG3, HOXA13, BSX, ATF4, NR5A1, FUBP1, MEOX2, DLX6, TBR1, HMX3, MAFF, KLF14, IRF4, SP7, IFI16, TFCP2L1, ONECUT3, GLIS3, BACH2, FERD3L, ATF1, MEF2D, EBF3, ZNF214, SP6, HOXB6, TFDP2, KLF7, TFCP2, HOXC6, E2F1, BCL6B, PAX1, CEBPG, ELF2, IRF8, ZNF284, KRABD4, CEBPE, DACH1, SOHLH1, MTF2, ELF3, SCRT2, CTBP2, SOX3, ETV1, GSC2, VEZF1, ZNF263, ATF7, CTCFL, NEUROD6, IGHMBP2, MITF, TFAP2C, OLIG2, ZNF317, SP5, FOXH1, NFIC, DMBX1, NR2C2, TCF7, MYT1L, HOXB13, HOXC10, FOXL1, TBX15, HIVEP3, E2F3, DLX5, HESX1, TSC22D1, PROP1, ZBTB45, CC2D1B, CNBP, PRDM12, SREBF1, SIX4, FOXG1, ZBTB7B, ZNF18, MYOG, DBX2, BMAL1, STAT5B, IKZF5, SOX7, NFX1, ZFAND3, FEZF2, TULP2, BCL11A, CREB3L3, FOXP4, SPIB, ZNF189, NKX2-2, CUX2, KCNIP3, TCF15, CGGBP1, NFATC4, NR4A1, ZNF230, SOX17, OSR2, NR0B1, STAG1, STAT3, EPAS1, SRY, POLR1H, ZFP1, IRX1, ZNF333, RARB, HMGA1, NFIB, ELK4, PPARD, NFE2L2, TCF3, GZF1, CUX1, HNF4A, FOXM1, HOXC13, RORC, SREBF2, AR, CREBBP, RNF141, FOXQ1, SNAI1, ZIC4, ZNF98, ZNF239, NFATC1, PRDM2, ZBTB2, PKNOX1, TCF7L1, PAX2, TFAP2B, ARNT, ZNF326, BHLHA15, ZNF132, ZNF354C, MAF, ZNF268, EBF2, TGFB1I1, PURA, KLF9, BATF, RORA, HMBOX1, STAT5A, ATOH1, ZHX2, ZFP90, NR1I2, FOXO1, OTX1, FOXO4, BATF3, ZNF302, DBX1, PBX3, SOX8, ZNF217, RREB1, SHOX, LHX9, ZNF224, NR3C1, ZBTB16, ZBTB7A, ZKSCAN5, ZBTB10, EP300, MIXL1, BARX1, STAG2, POU6F2, HDGF, SOX4, FOXO3, ZNF470, ABTB3, TXK, GLI1, DDN, ZBTB18, FOXA1, NACC1, DIDO1, FOSB, TAL1, RUNX1, ZNF512B, MSX1, IKZF2, ELF4, NR1D2, SMAD1, LCORL, XBP1, TBX5, PRDM14, ZBTB5, OVOL1, NPAS3, KLF3, ZNF143, TSHZ2, CDX4, CTNNBL1, CREB5, LHX6, SARNP, TBX3, GCM1, RORB, ZNF136, POU6F1, FLI1, KLF2, SIX5, MTF1, NR2E3, ZNF517, GFI1, TBXT, RFX1, EOMES, LMO2, ELK1, SP9, ETV5, TFAP2E, PRRX1, SOX2, BNC1, SOHLH2, ZNF148, MYBL2, NFIX, NEUROD1, ELF1, THAP11, ARID3B, NHLH2, HLF, HIC2, BARHL1, SRF, TBX10, EGR1, EN1, HR, MN1, GBX2, OLIG1, SMAD5, GCFC2, ZNF589, FOXE3, SMAD2, ZBTB20, PTF1A, FOXP3, HLX, HOXC11, PREB, BMAL2, GATA1, POU3F4, ZNF492, SP4, BORCS8-MEF2B, MYCN, NFIA, ZNF37A, FOXP2, TLX2, MEOX1, CREB3L1, HOXC8, MKX, MYOD1, SKIL, VENTX, MEF2A, FOXF2, NHLH1, PKNOX2, IRF3, SOX1, ZFX, HOXB7, RBPJL, GRHL1, HES1, TCF7L2, HOXC5, SP110, ERG, NR4A2, MYEF2, TBX20, APEX1, TSHZ3, NRL, ASCL2, CRX, ZNF134, FOXN4, TBX18, TEF, MYCL, FOXS1, ESRRB, HIF3A, NFKBIZ, DPF1, JDP2, MYBL1, ZNF292, ZBTB42, STAT1, HOXA4, PLAG1, BARHL2, SMAD4, KLF4, HCFC1, TBPL1, THRB, WT1, PHB1, HOXD3, FAM170A, ATF2, FEV, HOXA11, ONECUT1, RELB, HSF4, ZNF177, ARHGAP35, POU3F3, MNT, PRDM10, PRDM1, ZNF354A, PHF6, ZSCAN4, LHX1, SOX21, SALL3, SMAD3, HOXA6, ZNF384, MAFG, ZBTB33, ZNF157, SATB1, POU2F1, HOXA1, SPZ1, ZNF468, DEAF1, FOXF1, TP73, TCF4, FOS, STK16, TBX6, POU2F3, ZNF496, EHF, HOXB8, SOX6, MGA, NFAT5, KLF16, HOXD10, PAX3, REL, TLE4, CREM, ZNF668, HSF1, HHEX, HOXD9, ZNF267, HOXD13, TBX1, CSRNP3, HNF1B, MEIS2, NR6A1, AKNA, FOSL1, GLI2, ZNF395, NR5A2, DACH2, ZNF41, ZNF91, CREB3L4, SNAI3, E2F4, HES4, PURB, GLIS1, CEBPD, TSHZ1, ARNT2, DRGX, SATB2, SIM2, ZFY, FOXL2, ZC3H8, DMRT2, TBX19, RCOR1, ZNF24, SON, NKRF, ZNF367, POU1F1, NFKB1, MYF6, SIM1, ASCL3, ARID3A, FOXJ1, FOXK2, IRF6, ZNF22, MZF1, TCFL5, BCL6, E4F1, ETS2, HOXA10, MYOCD, PHOX2A, FOXD2, INSM1, ATOH7, RAI1, PATZ1, ZNF382, KLF17, AEBP2, ZNF76, SOX14, FOXA2, NKX2-3, ISL2, PAX8, HIC1, YBX1, PAX4, RXRG, ALX1, NFE2L1, NFYA, TP53, MSC, PHF20, ZNF322, DMRT1, ZNF45, HAND1, NKX1-2, BARX2, ALX3, GRHL2, NFATC2, PAX6, BCL11B, HOXA2, CNOT3, ELF5, ZSCAN26, CHCHD3, CEBPB, LHX2, LITAF, BHLHA9, CARF, CTCF, FOXD4L3, HES3, PLAGL1, SPDEF, ZNF350, ZNF84, NR3C2, TFDP3, HELT, ZFPM1, ZFAT, HNRNPAB, RNF2, IKZF1, ZFP69, BNC2, DLX2, BHLHE41, FOXC1, ZBTB35, NR2F6, ST18, ETV7, TFAP2A, PRDM5, EBF4, NR4A3, SUB1, ZBTB14, AHR, FOXN3, TULP4, ZIC1, HOXD11, PBX2, GSC, ESR1, EAF2, MAFK, SUPT20H, IRF9, HOXA9, TFDP1, MESP2, STAT4, HES6, DDIT3, ARID3C, PRDM13, KLF5, HOXD1, ZNF124, BMPR1A, ZNF687, ZNF711, LZTFL1, TBX22, HNF1A, FOXJ3, RNF112, SCRT1, ZNF746, CSRNP1, KLF11, POU3F2, NEUROD4, GATA4, NPAS1, HMG20A, ASCL1, FOXD4L5, HDAC5, HNRNPK, ZNF93, ZNF431, FOXC2, SNAI2, ZSCAN9, NFXL1, IRX5, TBX21, EMX2, POU2F2, LHX4, PAX9, NFE2, KLF10, NKX6-3, ZNF251, TBX2, BHLHE23, ZNF135, FOXD4L6, LMX1A, NFATC3, FOXB1, SPIC, ZNF433, VAX2, ZNF35, HOXD4, GSX2, RHOXF2B, BBX, NOBOX, BRIP1, FOXI1, CAMTA1, NKX6-2, PRDM4, RXRB, SIX1, PHF7, LBX1, OVOL2, ZBTB1, NR1H4, IRX6
Column: Table_1.XLSX-Transcript_factors-Gene_symbol
Caption: 3L. Considering the roles of transcription factors, growth factors, ion channels and cell connections (**Supplementary Tables**)  Click here for additional data file

Genes (295): CXCL12, DEK, FGFRL1, RAB41, LETMD1, FOSB, RET, GAS6, MMP7, EFNA1, CXCL2, FRAT1, RAB40A, MYCN, FGFR1OP2, GLI3, STAT6, STAT4, RAB8A, PRKCD, RAB37, SRC, ERBB4, RAP2B, WNT3, GPR132, RPS6KB2, MDM2, FLT3LG, RUNX1, MAFG, PLCG1, RASEF, CSK, ETS2, BCL6, FOS, PDGFRA, RAB4B, RALA, ETV7, RAB9B, ZNF875, RAP1B, PIM1, RAB14, BAD, ITGB1, BCL3, SOCS6, RAB28, CDC25A, LCK, AXL, PDGFB, FGFR2, MCF2, IRS1, PARK7, EPHA1, RAF1, WNT1, RHOB, STAT2, HRAS, RELA, MERTK, ARHGEF5, FEV, FNTB, PTEN, RAB33A, MOS, RAB40C, MAFB, FES, RAB24, NCOA4, RAB25, BACH2, STAT1, FDFT1, EPHA2, PEA15, RABL2A, RAB4A, JUN, USP6, FLT1, ELANE, RABL2B, NRP2, EIF3E, RHOC, SSPN, EEF1A2, SP1, TOB1, HOXA1, JAK2, CRKL, RAB9A, CDC42, IRS4, WNT7A, FGFR4, RGL2, RASSF3, MAP2K3, PRKCQ, CXCL3, RAPGEF1, RALB, VAV2, RRAS, KRAS, MAFA, RAB35, ABL1, THRB, JUP, RAN, IRS2, CBL, RAP2C, FLT4, GFI1, ELK1, RASSF5, RAB30, MECOM, BRAF, NMI, RAB1B, RAB2A, CAV1, FOXG1, MYBL2, PRKAR1A, ERAS, RAB3D, BAX, EREG, RAB38, RAB1A, JUNB, FGR, MAS1, HSP90AA1, ERG, AKT2, PRKCA, MTOR, EGFR, NRAS, UBE2V1, RABL3, VAV3, HMGA1, RAB3C, RAB31, FGF4, CTNNB1, RAB29, RAB22A, EFNB2, PIK3CA, RRAS2, RAB5A, PDGFRB, MAFF, ELK4, EPHA3, MYBL1, RAB40B, RAB18, SYK, RAP2A, P4HB, PLAU, FGF5, RANBP9, LYN, PIM2, BAG1, TYK2, MAF, RAB7A, RAB5B, RAB11B, RAB8B, ERBB2, ERBB3, PAX9, CTTN, RHOA, IGF1R, RAB11A, IFT22, RAB3B, BMI1, PTPN12, THRA, EPHB4, RAB6A, JAK3, RAB6B, RAB10, JUND, ETS1, HHEX, ROS1, GLI4, FGF2, ZSCAN22, ARAF, CCND1, GLI1, VAV1, RAB17, REL, CSF1R, RAB36, RAB21, FGFR1, RAB7B, MAFK, RAB2B, SPI1, MYB, RAB43, RAB6C, RAB32, TGFB1, RAB33B, RAB3A, PRKCE, FNTA, RAB39B, PLAUR, SKI, ABL2, WNT10B, EFNA3, MPL, GLI2, VEGFC, KITLG, CXCL1, SKIL, RAB20, RAB13, MAP3K8, AKT3, ECT2, RAB27A, RAB5C, PLCG2, TEK, JAK1, MET, RAB23, MRAS, MYCL, NFKB1, YES1, VEGFA, CRK, IRF4, NET1, AKAP13, STAT3, STYK1, RELB, FGF3, KIT, IFT27, RAB34, USP4, ETV6, KDR, MYC, TCL1A, FGFR3, RAB26, CEP43, MAS1L, RAP1A, YAP1, MCM3, RAB27B, NTRK1, PPARG, FYN, AKT1
Column: Table_1.XLSX-Growth_factors-Current_Symbol
Caption: 3L. Considering the roles of transcription factors, growth factors, ion channels and cell connections (**Supplementary Tables**)  Click here for additional data file

Genes (296): TCL1A, RAB5C, ITGB1, FNTA, TGFB1, ERBB4, FOS, RAB34, RAB40B, RAPGEF1, RAB22A, RPS6KB2, RAP1A, RAB8B, LYN, FGF5, RAB7B, RAB25, AKT3, JUND, RAB39B, BMI1, GLI4, FES, SRC, JAK2, EFNA3, HRAS, IRF4, CDC42, IRS4, FOXG1, RANBP9, RAB36, P4HB, STAT1, ERAS, ETV6, EGFR, FGF3, CCND1, RAB27A, AKAP13, GLI3, JUP, RRAS, FGF2, CBL, HHEX, EPHA1, EIF3E, UBE2V1, EREG, RAB4B, SP1, MAS1L, FGFR1OP2, RAB5B, RAB29, ETS1, THPO, MAFF, RAB33B, FRAT1, ARAF, LCK, RELB, RAB27B, MOS, BACH2, CAV1, VAV3, PDGFRA, JAK1, STAT4, FDFT1, ELK4, PLCG1, SPI1, RAB11B, KRAS, RHOC, TYK2, FLT3LG, PLAUR, STAT3, GLI2, ZSCAN22, MAFA, RABL2B, SOCS6, PLCG2, ETS2, HSP90AA1, MYCL, ERBB2, EEF1A2, MTOR, NET1, CRK, MDM2, MAP3K8, EFNB2, USP4, STAT6, TEK, RAP2B, YAP1, RASSF3, MAFK, RELA, RAB2B, LETMD1, RAB3B, MMP7, VEGFC, FGFRL1, FEV, RAB9B, FLT1, CXCL1, JAK3, USP6, GPR132, RALB, IGF1R, BRAF, FGFR3, VAV2, MYCN, REL, FGFR4, MAS1, RAB14, ETV7, KDR, FYN, RAB18, AKT1, FLT4, RAB13, RAB23, PAX9, SKIL, ABL2, IRS2, FGR, MYC, PRKCD, THRB, HMGA1, CSF1R, RABL2A, RAB7A, NRP2, ELK1, RAF1, CRKL, MYBL2, PTPN12, IFT27, RAB6C, PRKCA, FGFR1, RHOB, EPHA2, ROS1, RAB31, MAP2K3, RASSF5, CXCL12, MAFG, RABL3, FGFR2, CSK, SYK, PIK3CA, ARHGEF5, VAV1, GFI1, PEA15, RAB40A, WNT3, CEP43, EPHA3, CTNNB1, AKT2, RAB38, PIM1, BCL6, MRAS, PPARG, GAS6, STYK1, RAP2C, RAB28, RAB8A, JUN, RET, NFKB1, PRKCQ, FGF4, PRKAR1A, RAB33A, RAB11A, KITLG, RAB3D, FOSB, RAN, RAP2A, STAT2, NMI, CXCL3, RAB20, RAB9A, RAB37, RAB43, CTTN, ELANE, MECOM, RAB32, MAFB, PTEN, ZNF875, RAB21, WNT1, IRS1, JUNB, AXL, RAB24, SKI, MET, MCM3, TOB1, CDC25A, ERBB3, RAB41, BAX, RAB2A, MPL, IFT22, RHOA, RAB4A, RRAS2, NCOA4, RGL2, NTRK1, RAB35, MERTK, PARK7, PRKCE, MCF2, YES1, MYB, MYBL1, VEGFA, PDGFRB, RAB17, RAB1A, RAB3A, RALA, EPHB4, RUNX1, RAB40C, BCL3, RAP1B, WNT7A, RAB5A, RASEF, RAB26, RAB30, RAB10, ABL1, DEK, ECT2, FNTB, PLAU, SSPN, RAB3C, ERG, HOXA1, RAB6A, KIT, PDGFB, MAF, RAB6B, GLI1, BAD, THRA, EFNA1, RAB1B, PIM2, CXCL2, BAG1, WNT10B, NRAS
Column: Table_1.XLSX-Growth_factors-Current_Symbol_1
Caption: 3L. Considering the roles of transcription factors, growth factors, ion channels and cell connections (**Supplementary Tables**)  Click here for additional data file

Genes (277): AQP4, KCNK13, HVCN1, KCND2, KCNG1, ORAI2, GABRR3, CFTR, GABRA5, KCNT2, SCN3A, KCNH8, CACNA1C, HTR3A, AQP6, P2RX3, CHRNE, KCNN1, HCN1, CNGA2, CLCN7, KCNA1, GJD4, CHRNA9, SCN10A, CHRNA10, TRPC1, GJA8, TRPM7, GJA1, CATSPER1, TRPM1, GRIK1, CLCNKA, TRPM8, CACNA1G, GABRE, GRIN3B, GJA9, CNGA3, CACNA1A, NALCN, KCNJ2, GLRA2, HCN3, CACNA1S, KCNK10, AQP11, KCNJ6, PIEZO2, GABRQ, P2RX2, KCNB2, GRIN2B, CLCNKB, KCND1, ASIC1, PANX3, GJC2, PKD2L1, KCNJ16, ITPR1, KCNC2, GABRD, CHRNA1, KCNJ10, KCNH7, CATSPER3, KCNH5, KCNT1, TRPV5, P2RX4, CLCN3, KCNA3, TRPV3, GJA3, TRPV4, KCNK18, PKD2L2, KCNK4, KCNQ2, AQP1, KCNS2, CHRNB1, RYR1, KCNA6, KCNH1, CLCN1, SCNN1B, CATSPER4, CHRNA6, HCN4, KCNQ5, CHRNA3, KCNK5, AQP2, P2RX5, GABRA1, KCNK15, KCNG2, GJD3, TPCN1, ASIC2, CLCN4, CHRND, SCN5A, HTR3D, GRIA1, TRPM3, ORAI3, KCNJ1, GJB1, GRIA2, GRIA3, KCNJ13, GRIK5, AQP3, GABRA6, GRIK4, GJB4, KCNJ9, SCN4A, GLRA3, KCNV1, SCNN1D, GJB3, KCNS3, CACNA1E, KCNH3, TRPV2, ORAI1, KCNJ14, GJD2, TRPA1, GRIN1, PIEZO1, KCNU1, KCNJ15, P2RX1, GRID2, KCNA4, AQP9, CATSPER2, GABRP, CACNA1B, GJB5, GABRR2, KCNJ4, CNGB3, KCND3, CHRNG, TRPC3, P2RX7, GLRA1, TPCN2, GABRB1, KCNA2, GJA10, GRID1, GABRA3, GJC1, AQP7, AQP8, KCNJ12, GJB7, GLRB, KCNJ3, TRPM2, KCNK17, CLCN5, CACNA1F, KCNG4, TRPC5, GJA5, KCNC4, SCN2A, KCNH4, KCNK9, RYR3, GJB2, GABRG1, KCNG3, KCNK16, ASIC3, KCNK3, P2RX6, KCNN3, CACNA1H, GJB6, MCOLN1, GABRB2, KCNA7, SCN8A, HTR3E, GABRG2, KCNJ11, CLCN2, ITPR2, TRPM4, TRPM6, GJA4, GABRG3, SCN1A, GABRR1, PANX1, TRPV6, PANX2, CHRNA7, TRPV1, TRPC7, CNGB1, PKD2, CNGA1, KCNQ4, GABRA4, KCNN4, KCNK7, CHRNB2, AQP5, GABRB3, SCN11A, HCN2, KCNK6, MIP, CNGA4, HTR3B, MCOLN3, ITPR3, AQP10, RYR2, GABRA2, GRIK3, CHRNA4, KCNMA1, CACNA1D, KCNS1, CHRNB4, GJC3, CACNA1I, GRIK2, CHRNA5, KCNH6, TRPM5, KCNQ1, KCNB1, SCN9A, KCNK2, GRIN2C, GRIA4, GRIN2A, CLCN6, GRIN2D, TRPC4, KCNF1, ANO1, GJE1, KCNC1, KCNN2, CHRNA2, ZACN, KCNC3, SCNN1A, KCNA5, KCNQ3, KCNK12, HTR3C, KCNK1, KCNA10, TRPC6, KCNV2, MCOLN2, SCNN1G, GRIN3A, KCNJ5, KCNJ8, KCNH2, CHRNB3
Column: Table_1.XLSX-Ion_channel_connex-Unnamed_3
Caption: 3L. Considering the roles of transcription factors, growth factors, ion channels and cell connections (**Supplementary Tables**)  Click here for additional data file

Genes (1680): IL17A, SFTPD, EFNA4, CRISPLD1, GFOD2, HGFAC, NPNT, CLPS, HLA-G, CKLF, CSH1, TSKU, FAM177A1, PTN, CD40, MMP19, SFRP4, WIF1, C17orf67, SFRP1, FCN2, GDF7, RNASE2, RSPO1, PON3, NTN4, FAM3D, C1QL2, DHRS4L2, MMP20, TREML4, EBI3, ATRN, ARSJ, NT5DC3, IL2, DKK4, LRP8, RNASET2, SCGB1D4, THSD7A, MUC5AC, PSG3, IGLL5, POSTN, VWA5B1, IL33, F8, FCGR3A, TAFA1, MATN2, DRAXIN, MFGE8, TAFA4, S100A7, CCL23, EFNA1, ALKAL1, SCGB2B2, PCDHA10, REG1A, CATSPERG, MMP9, MMRN1, PLAU, BMP10, C1QTNF8, LYZL2, IL31, NTN5, C1RL, LILRA5, C1QTNF3, LTBP1, SCG5, TXNDC16, MAMDC2, PENK, C1S, GLDN, ITLN1, CCN1, ENTPD5, PRB2, NCAN, ENTPD6, TOR2A, ELSPBP1, CA6, NXPE3, MUC7, TGFBR3, ADAMTSL5, COPA, SHBG, SELENOP, VCAN, GHRH, IFNA8, CFP, CTSD, FTCDNL1, IFNAR2, AMY2B, MUC5B, KNG1, HMCN2, TNN, PRSS22, NID1, EPO, RETN, PRELP, METTL24, CPA1, ARSF, SCGB1D1, MISFA, COL6A2, C1QTNF6, LGI1, CCL16, HRG, F3, PGA5, FBN3, ANGPT4, ST6GAL1, ENDOD1, PTX3, MUC20, CCL19, KIAA0319, KLK12, BGLAP, C9, INSL5, WFDC2, IL19, CPA2, NTS, IL1B, MZB1, PCSK1N, WNT8B, AOC3, HHIPL1, IFNL1, CCN5, GDF6, C7, WNT1, PRLH, RNASE4, TENT5B, GLB1L, AOAH, CTF1, XCL1, PLGLB1, SERPINE3, SPINK7, CD5L, IGFBP1, GKN2, ADGRG1, WFDC6, GDF15, DMBT1, GDF10, PGLYRP2, NXPE4, SERPINA9, SMPDL3B, APOA4, TNFSF15, IGFBP7, IGFBP6, IZUMO4, MAN2B2, DEFA5, LRCOL1, KLKB1, UTS2, OPTC, CNTN2, FAM3C, FAM3A, CFHR2, S100A13, R3HDML, C1QL4, FAS, ANGPT1, CHRD, SEMG1, COL19A1, MFAP5, INHA, C1QTNF5, INHBA, DEFB131B, PLA1A, PGLYRP1, COLEC11, CCDC80, DCD, PGA4, PLG, CXCL10, LGI3, PLA2G12B, KCP, ZPBP, ESM1, COL21A1, CCL3, CES4A, MEGF6, UCN, PAM, C1QB, KLK9, APELA, APOF, LCN12, WFDC9, METRN, BMPER, APCS, SFN, APLN, ANGPTL1, S1PR3, ARB2A, INS, CCL2, C18orf54, VASH1, WNT5A, BPIFA3, FREY1, DEFB104B, SCGB1C1, PTGDS, LY6G5C, DNASE1, IL23A, NTN3, LAMA2, SRPX2, LOX, VEGFA, PCSK6, IL1A, IFNA5, BMP6, IGFBPL1, FGF20, RNASE12, KISS1, ANGPTL4, SLAMF1, CXCL13, CST2, CLEC18A, LRCH3, SPINT4, WFDC3, CES5A, MEP1B, DMP1, SLIT1, PAPPA, CCN2, LCN8, PDYN, ADAMTS14, CPN1, CRTAP, COCH, TLL2, CCDC3, FSTL5, TPSB2, BSPH1, FAM180A, OPRPN, CNMD, FST, LY96, NRG3, IL18BP, ZP1, BPIFB1, MASP1, ADAM12, MATN4, IL27, CST9L, EMID1, PSG11, BMP3, FAM131A, FAP, XYLT1, SERPINA11, FGF7, CD6, GC, CTSW, IAPP, IL4R, PGLYRP4, DEFB113, GDF3, JAM3, IFNA14, SPMIP8, AMH, PKDCC, B3GAT1, PGLYRP3, CLEC18B, ADAMTSL3, FGFBP1, AEBP1, IFNG, OTOR, CMA1, COL11A1, GHRL, LY86, DEFB128, NOG, LIPI, APOC4, LYPD6, FCRL5, CLEC3A, BDNF, CSHL1, TNFSF13, DEFB106A, PRSS58, OGN, BMP15, SCGB1D2, LAIR2, PRSS8, FGF9, CEACAM16, TAC1, APOC3, STC2, NRP1, KLK4, A2ML1, PATE4, CDNF, NTF4, SERPINA10, ALKAL2, DEFB125, EDDM3B, PCYOX1L, TIMP1, SMOC1, PRSS48, GPX7, DIPK2B, ACE, FAM3B, NPPA, XCL2, C1orf54, LALBA, NELL2, COL24A1, IL24, PRG4, F11, SPINK8, C5, EGFL8, TAFA3, CNBD1, BMP2, PCOLCE, SERPINA7, PRR4, VEGFD, NICOL1, CILP, PRR27, C1orf56, CDCP2, RNASE11, FSTL1, WNT5B, PRSS2, SERPINA12, SCGB2A2, OIT3, IL6, CHADL, PLGLB2, BPIFA2, COL2A1, HAPLN4, SERPINE2, ADAMTS4, PLA2G2A, TFF1, SHE, PLOD3, AADACL2, SPACA5B, FSTL3, S100A9, SERPINA5, FAM20A, LYG2, VASH2, IL11, DAND5, ANOS1, COMP, LGALS1, PEBP4, FREM3, WNT10B, TNFSF13B, LIPM, PCOLCE2, LCN6, NPVF, ADAMTS18, WFDC12, GATD1, VSTM2L, ADIPOQ, DEFB136, LY6G5B, CGB3, FGL1, TNXB, HTRA4, COL6A5, MUCL1, IFNA6, CTSB, LOXL1, COL17A1, ADAMTS12, ADGRF1, SPACA5, PCDHA1, DEFB112, DCN, SPRING1, GNRH1, PSG5, WNT3, PATE3, TEK, CD55, CHRDL2, MGAT4A, PCSK9, QRFP, CGB5, PLA2G1B, CFHR4, ANGPTL8, DEFA4, MASP2, CCL20, LYZ, C1QTNF9B, DPT, LTF, CCL15, CSF2, NRG2, MEPE, FGFBP2, IBSP, IGLL1, CRHR2, TCN2, WFDC5, SCRG1, HTN1, BMP7, SMIM43, CNDP1, TEX264, SPAG11B, LEPR, C6, FGF17, PSAPL1, KLK8, CXCL3, FCER2, DMKN, CGREF1, WNT6, NPC2, CCDC112, MLN, IFNA4, AMY1A, APOA5, VWCE, AMELX, SPINK5, SEMA3C, DHH, OLFML2B, THBS3, ADAMTS16, RNASE9, MMP17, PRSS16, DEFB130B, NMU, SAA1, TFF2, CCN6, ISM1, LAMB1, RNASE8, PGF, ADAMTS8, C2orf66, CCDC134, IL3, ERAP1, ADAMTS1, PROZ, LGALS3, PCSK2, IL21, AGRP, MUC13, NRP2, TNFRSF1B, FASLG, CCL4, COL16A1, IL1R2, TUFT1, CLEC19A, APOL4, CXCL2, A1BG, DKKL1, CELA2B, CRTAC1, IL25, CHIT1, DEFB103A, LGALS3BP, MMP24, ADAMDEC1, NGF, FREM1, PLA2G12A, ISLR, NPFF, PNOC, PTH, LCN10, KAZALD1, ECM1, NHLRC3, CP, IFNA10, CYTL1, RSPO2, CGA, DSPP, LILRA2, OAF, HP, RNPEP, IGFBP5, PF4, RETNLB, IFNA7, SPACA7, HHIP, CCL7, KLK7, LYZL4, VGF, ERAP2, CRLF1, IFNA1, DEFB107B, CPA5, PODN, RSPRY1, F10, TNFRSF18, ENDOU, ADA2, DEFB127, VIT, LPL, CST4, FLT1, SPINK2, ERBB3, COL15A1, SERPINC1, PTX4, PTEN, COL5A2, RNASE13, COL9A2, VSTM4, AGER, LECT2, COL4A4, CRIPTO, PAMR1, SEMA3E, ACE2, COL22A1, HTN3, INSL6, ITIH6, CLEC18C, ASTL, DEFB104A, CRISP3, C5orf46, MUC4, SNED1, PSG8, RAET1G, TULP2, EPGN, ADGRE3, GLTPD2, LEFTY2, LGI2, C1QTNF7, INHBC, PM20D1, LCN9, CGB8, SIRPD, SOD3, CRISPLD2, DKK2, CD14, IL1RN, CORT, LY6K, ADGRB1, VTN, C6orf58, VWC2, LUZP2, VASN, ADAMTS2, IGFBP3, LTBP2, GREM1, IFNA17, CPXM1, IGIP, LAMB2, BTBD17, VEGFB, CCL28, MFAP2, IL36A, CA10, GDF9, OLFML2A, CXCL8, BPIFA1, LAMC2, MDK, MSTN, PSG7, PTPRZ1, PSG2, SPATA20, COL6A3, PRTN3, MATN3, CXCL12, LIPK, TWSG1, OSTN, CCL13, SLURP2, ADAMTS15, MSMB, CFC1, CTRB1, FGF10, MMP7, IFNL3, ADAMTS5, TINAG, WNT8A, COL1A1, MTCL2, C1QL3, PROC, CREG2, PLAT, FAM20C, CCL18, SPINK9, LAMA5, SFRP5, PRSS51, CCL25, MMP21, COL8A1, TPSAB1, WFDC10A, TNFRSF1A, THNSL2, COL6A1, DEFB114, FUCA2, ZP3, APOL1, LAMC1, AMBP, COLQ, PNLIPRP1, SORL1, CXCL9, SVBP, CCL3L1, AVP, IFNB1, TSLP, TSPEAR, IL1RAP, IL34, CCL1, ADAMTS3, IFNW1, PPIA, INS-IGF2, CST3, THBS4, BGN, SPINK4, PROK1, UTS2B, SCGB3A2, COL9A3, DEFB135, EDN3, PLA2G2E, OXT, AGGF1, PDGFD, CGB2, IL12B, GAL, NUCB2, SPINK14, MMP25, ELN, REG4, MMP1, THBS1, CEMIP, PLAC1, DHRSX, PRSS37, EPPIN-WFDC6, INSL3, TAC4, PDGFB, CPZ, COL5A3, SPP1, HAPLN1, HYAL1, IL20, PATE1, TG, GALP, CPQ, CRP, CLEC3B, CRISP1, PDGFA, SCG2, CPXM2, CREG1, FCN3, ADAMTS19, C9orf72, GASK1A, CBLN3, TFPI2, ANGPTL5, NAXE, SCGB1A1, FOLR1, ZG16, ADAMTS17, CCL5, WNT3A, HCRT, C8B, UCMA, COL4A5, FGF22, CPAMD8, TAC3, SPOCK2, MMP26, CSN1S1, PSG9, EMILIN1, OC90, COL12A1, FCGR3B, OLFML1, UQCC6, TNFSF14, MGP, GRN, PXDN, ANG, LIPH, WFDC11, ARSI, MXRA5, EPCIP, TIMP3, KL, PAPLN, GPX3, WFDC8, GDF1, TNFAIP6, HYAL3, FBLN2, PRSS35, CFH, VWDE, VSTM2A, CD40LG, LAG3, NPS, SERPINF1, LYPD8, ECM2, EFEMP1, NMB, C1QL1, C4BPB, IL17D, FN1, LHB, LCN1, CPA3, ADAM9, TNFRSF25, KLK13, TTR, LOXL4, WFDC10B, WFIKKN1, DEFB116, POMC, A2M, TEX101, WNT9A, PAEP, PRSS33, RGMA, PRSS27, RNASE6, TCN1, PRSS23, THBS2, TTC9B, CST5, SFTPC, CCDC70, COL27A1, IL36G, SPINK1, SPON2, SFTPA1, FLT4, CFHR3, GZMB, IL22, ITLN2, FGF6, FBLN7, CTRC, SERPING1, CXCL11, WNT16, EDN1, FOLR3, CSF1, TGFBI, IL4, RSPO3, CLPSL2, LCN2, GAS6, SPINK13, PLA2G7, ENPP1, OLFM1, AMTN, ENHO, P4HB, SERPINE1, CST6, COL28A1, IGFALS, PATE2, LOXL2, DKK3, TGFA, CD44, C1QTNF12, PRSS53, HHLA1, LRG1, CCL22, SSC4D, SLITRK1, NELL1, LUM, LAMA4, GLB1L2, SDC1, IL13, TRH, ITIH5, TNF, PAPPA2, IL10, DEFB107A, RTBDN, RSPO4, DKK1, NTF3, COL4A3, PZP, GDF2, DEFB118, VWA1, IL17C, JCHAIN, IFNE, TNFRSF11B, DIPK2A, LRRC17, TIMP4, ADAM28, SERPIND1, MMP8, IL4I1, MYOC, ACP3, LIPG, ACP7, ADAMTSL1, SCPEP1, COL6A6, PSG1, PRB1, CLPSL1, TLL1, BMP8B, MET, COL26A1, SCG3, TECTB, OLFM2, SPACA3, CSF3, SEMA3A, GFOD1, DNASE1L3, CCL17, ERFE, F13A1, LIPC, COL3A1, ASIP, FGFR2, AFP, MST1, PRG3, NODAL, HHIPL2, TFRC, IGFL4, WDR25, CCDC126, WNT7A, ART4, C8G, PRSS38, HSPG2, HMSD, GDF11, SCT, VIP, CCBE1, F5, CSN2, SCGB2A1, HPX, MMP2, ADAMTSL2, SSC5D, FGG, RBP4, IFNK, LEAP2, THSD4, SAA2, OLFML3, IL17F, IFNA16, GPI, CEL, DEFB126, LTBP3, ARSK, NDP, TINAGL1, AZGP1, PDGFC, EPYC, KLK5, F9, REG3G, GNRH2, RBP3, LAMC3, OVCH1, KRTDAP, EGFR, PYY, NPTX1, F2, DEFB106B, GZMK, PRSS57, PLA2G3, COLEC10, DEFB110, C1R, REN, ZG16B, RNASE1, DEFB105A, MISO1, BMP8A, CAMP, GPHA2, APOA1, IL36RN, TSHB, SCGB1C2, CHI3L2, PLTP, NTN1, RNASE3, PPBP, OMD, VWA7, EGFLAM, MUC6, ADAMTS6, PODNL1, SLIT3, COL7A1, FBLN1, PLAC9, ADAMTS10, LEFTY1, MYDGF, IL26, C8A, C1QTNF1, KLK11, DEFB121, PINLYP, IMPG1, SPINK6, OTOS, BLTP2, KLK15, SERPINA4, CPB2, NOTUM, GZMH, VEGFC, PTK7, PON2, CSH2, CCL14, COL5A1, NBL1, PTPRS, ANGPTL3, PNLIPRP3, CBLN2, SMR3A, DEFB129, BPIFB4, ORM1, ANGPT2, IGFL1, CD163, AIMP1, NXPH2, FGF23, HMCN1, DEFB115, LAMB4, NPTX2, WFDC13, ECRG4, SPOCK1, SMIM31, CX3CL1, ZPBP2, CLUL1, IL9, BCAN, MEI1, ITGBL1, COL10A1, CTRB2, CHI3L1, DNASE1L2, IL7, GDNF, SERPINA1, KLK14, KLK6, DPP4, SLIT2, DEFB130A, GLT1D1, C1QC, RELN, EGFL7, XYLT2, C14orf93, THEM6, CRELD2, IL40, OTOG, CGB7, TBL2, COL18A1, GUCA2B, ADM, PIP, SDC4, PLA2G10, HAPLN3, MMP3, SEMA3D, FGF21, CFHR5, DEFB4B, ADM2, COL9A1, BRINP3, COL11A2, CRHBP, FBN2, FGF19, LGALS9, PLA2G5, WNT11, MANF, COL8A2, ASPN, EPPIN, IL16, CLCF1, RLN2, ACR, FGF16, CTHRC1, FGL2, ADAMTSL4, CFC1B, EGFL6, CPN2, PRL, FGF18, BTD, TF, IGLON5, QSOX1, SPAG11A, CSTL1, ADAMTS13, ADCYAP1, NRG1, FAM24A, TFPI, MBL2, C1QTNF2, MFAP4, PRSS1, MUC1, PRH2, CUTA, LPO, GLIPR1L1, SRPX, DEFB123, CCL21, VWA2, S100A12, FSHB, BPI, RNASE7, TNR, PLA2G2D, SPX, PRAP1, FGF3, SMPD1, BTN1A1, CST7, CCL26, GPX6, OLFM3, APOO, LCN15, ABHD15, VWC2L, EDN2, APOE, FSTL4, DEFB134, PLA2R1, PIBF1, DEFB132, CA11, WNT7B, CXCL14, WFIKKN2, DHRS13, ART5, IHH, HABP2, CLEC11A, SMOC2, TGFB3, NPB, GPLD1, DEFB1, NRTN, FGB, LEP, C6orf120, ADCK1, LGI4, LYZL1, FGF2, HSD11B1L, ABO, IGFL2, ENPP3, MMP28, CRISP2, IFNA21, CCL4L2, CILP2, AHSG, FNDC1, PGC, SMPDL3A, SECTM1, CELA1, CSF2RA, CLCA1, RNASE10, C15orf61, IFNA13, WNT4, CST9, CCL8, SAA4, MUC16, IL17B, PSPN, FGA, LTBP4, CARTPT, CRH, PSORS1C2, AMELY, ADAMTS20, FNDC7, SEMA3G, ADGRE5, SFRP2, RNLS, RARRES2, GPR15LG, EDIL3, NAMPT, IL32, APOM, IL37, OVCH2, GH1, NPW, ULBP2, KLK10, AMY1B, STC1, DEFB4A, TNFSF12, WNT2B, SERPINI2, OLFM4, NPPB, HAMP, PI3, IL17RA, PCSK5, COL20A1, IL38, C1QTNF9, MMP10, STATH, CXCL6, CFHR1, IGSF10, UMOD, NENF, MMP12, SLURP1, ISM2, CXCL1, ANKDD1A, IL15RA, LYG1, RPTN, CCL11, CPB1, FGF5, CHRDL1, QPCT, EDDM3A, SCUBE1, IFNL2, FGFBP3, DEFB108B, HPR, CT55, SFTPA2, AFM, PMCH, EYS, HAPLN2, DEFB103B, RS1, GHR, MATN1, CSN3, CTRL, GPX5, CFI, PRB4, FETUB, EMILIN2, TGFB2, DEFB124, SERPINA6, PRSS3, MMP16, HTRA3, NAPSA, CALCA, ZP4, NUCB1, LYZL6, PPIB, COL4A2, INHBE, KLK1, C3, MMP13, F13B, GSN, AZU1, CBLN4, DEFB105B, APOC2, TECTA, GREM2, CCL27, EFEMP2, BMP4, METRNL, RLN1, SOST, CGB1, GIP, CCER2, BRINP2, ELANE, CELA3A, AKR1B10, SPP2, ANXA1, CER1, IGFL3, CELA2A, ANGPTL2, CXCL17, DHRS7C, LPA, SFTA2, SMR3B, IGFBP4, COL14A1, PSG4, SPINT3, CXCL16, WNT9B, SERPINA3, TULP3, C6orf15, HGF, ADAMTS9, KLK2, CST11, CFB, AGT, ANXA2, IGFBP2, CCK, SEMG2, WNT10A, IL1R1, ACAN, SEMA3B, IL33R, CHAD, NDNF, CYB5D2, SBSPON, C10orf95, ANGPTL6, LAMA3, NID2, REG1B, METTL9, SCGB3A1, APOB, PCSK1, VWA3A, CPA4, LOXL3, APOD, NXPH3, PSG6, LAD1, KLK3, PRB3, PRSS54, COL4A1, CETP, MXRA7, WNT2, GZMA, AMBN, VSTM1, INSL4, PCDH12, LBP, FGF1, PROK2, GCG, PF4V1, FBLN5, GUCA2A, SERPINF2, OTOL1, LTA, ODAPH, BCHE, PILRA, COL4A6, AGRN, ITIH2, LACRT, IL5, ITIH3, SERPINI1, FCMR, NRN1L, CCL24, VMO1, IL18, ALB, HPSE2, MIA, CXCL5, IL22RA2, NECTIN1, TNFSF10, GDF5, CBLN1, HPSE, GPHB5, TMEFF2, FRZB, APOA2, CDSN, ZP2, RLN3, FDCSP, OBP2A, WFDC1, PVR, TNFRSF6B, IGF1, SLPI, SPON1, HBEGF, CST1, IL12A, GAST, REG3A, DEFB131A, GRP, LDLRAD2, TNC, OOSP2, EREG, C4BPA, MSMP, BPIFC, MMRN2, SPARCL1, EMILIN3, PPY, PRSS12, FGF4, FBN1, ORM2, MMP11, IGF2, C4B, PI16, CCN4, PROS1, PRADC1, ADAMTS7, ERVMER34-1, NRG4, UCN3, EMC10, ABI3BP, IL36B, FCN1, FGF8, APOH, ENAM, PDGFRL, S100A8, ANGPTL7, INHBB, TFF3, ISG15, C1QTNF4, GH2, C2, KERA, IL6ST, PNLIP, LIF, AMY1C, BMP5, CALCB, SPARC, SPOCK3, PDCD1LG2, SFTPB, OSM, GZMM, LAMA1, THPO, CPA6, IL15, SEMA3F, CELA3B, UCN2, BMP1, GNLY, NECTIN4, TAFA5, TGFB1, PLA2G2C, ADM5, IFNA2, CHSY1, NPY, BTC, COL1A2, LAMB3, PGA3, VWF, ARTN, DEFA6, AMY2A, CLU, F12, NPPC, AOC1, GKN1, OBP2B, OTOA, C4A, FMOD, PRSS36, PON1, LCAT, CFD, PI15, FOLR2, NXPH1, TNFSF11, HTRA1, SCUBE3, SCUBE2, MIF, CST8, APOC1, C22orf15, ITIH4, SPINT1, PTHLH, NMS, PTH2, SOSTDC1, SBSN, C16orf89, SST, TIMP2, LIPF, NXPH4, C1QA, ITIH1, F7, DEFB119, LIPN, C2orf69
Column: Table_1.XLSX-Secreted_protein-Gene
Caption: 3L. Considering the roles of transcription factors, growth factors, ion channels and cell connections (**Supplementary Tables**)  Click here for additional data file

Paper: PMC8042216 (part 1 of 2)
